Source: Rummagene, which extracts columns of genes from supplementary tables. Genes are given as human symbols even where the study used another organism, and not in the table's order.

Genes (21): CD1C, ICOS, CD19, CD4, CD14, CCR7, TIGIT, CLEC4C, IL7R, CD27, ITGAE, CD8A, LAMP1, FOXP3, NCAM1, CD28, CD80, CTLA4, CD86, CD44, CD274
Column: fcvm-11-1408586.nxml-Table_1-Antigen

Paper: PMC11194425
